Paper: PMC10662159
Gene lists read by software from the paper's tables and supplementary files (Rummagene). Names were converted to human gene symbols, whatever the organism studied; row order is not kept.

Column: 41598_2023_46577_MOESM6_ESM.docx-0-Primer
Caption: quantified by using the 2−∆∆Ct method. The primers used were shown in the Table **S1**  Supplementary Table S1
Genes (9): CEBPB, FDX1, GAPDH, NAPSA, NOL3, P4HB, PEBP1, SERPINE1, YBX3
